Paper: PMC10952035 (part 2 of 2)
Gene lists read by software from the paper's tables and supplementary files (Rummagene). Names were converted to human gene symbols, whatever the organism studied; row order is not kept.

Column: mmc2.xlsx-DvC_PEsamples-gene_symbol
Genes (2466): GJA8 ERLIN2 BRAP KLHDC2 SORBS3 PRICKLE1 XRCC5 NEMF DBR1 RESF1 ZNF277 HMGB1 CENPK MTREX MSH2 TRIP12 ARMH4 ZNF605 SLC25A32 MUC5B LAP3 CLDN5 FZD6 SMURF2 LCN2 YARS2 GORAB SAV1 TYMS RNF167 TICAM1 NUDCD1 YIF1B ENTPD2 QNG1 DPYSL2 POSTN PLEKHB2 PUS3 C5orf15 DNAAF10 FRMD4B KANK3 HGS ALG14 MKKS EXOC3L2 STK11 TMUB1 CBR4 CRYZL1 PDE4DIP PGBD1 STIL CASP8AP2 ZSWIM6 GOLGA7B ADAMTS19 GOLGA8A LGALS3BP LIMD2 TMEM115 ERBIN RGMA EEF1AKMT4 MAF1 FOLH1 TPX2 NAA50 MBOAT1 KCTD13 FMR1 AQP3 GOLM2 ZC3H15 SMIM1 BICD2 IER2 SLC35A5 CHUK PIGF RNF13 ZNF281 CHPF ZNF320 ALMS1 PIBF1 UGCG RAB1A MTRES1 ESD BEX5 WDR19 LPCAT4 APOBEC3B SPATA20 NPM1 GET1 ZMYM1 STXBP6 HNRNPDL ZNF83 RYK DDX60L BNIP3L GIMAP2 FNDC10 ZNF776 PUS7 SOCS3 XRN2 C8orf76 BBIP1 EEIG2 CENPH HMX1 LCLAT1 ATP6V1D MBD6 SPPL2A USP16 SUMO1 HSPA12A PARP2 SUV39H2 SDAD1 PICK1 NPHP3 TTC13 RUNDC3B ZMPSTE24 SPAG1 WASF3 DMTN NPTN ADAM12 PGAP6 SNTN LOC400499 GBE1 SLTM TSPYL5 LYSMD3 CAAP1 SSC4D SGO2 GTF2H3 RASGRP1 EOGT SPSB4 CLMP CENPL MAP4K5 TMEM267 SPI1 PDCD4 PLPPR4 SLC35B3 CAV1 EIF3E SENP6 SPAST PSMC2 FEM1C LIMS2 ALG2 MGP NRGN ING2 HECTD3 BLOC1S6 DACH1 ZNF282 RRAS CCNE2 LHPP JOSD2 CTNNB1 UAP1 C1D ISCA1 FAM81B MIX23 ENPP5 FXYD1 ZMYM4 PPP4R1 PSMD1 IL33 TYW3 NHERF2 RBBP5 MMP26 F13A1 MDH1 PRPSAP2 FAM222A IFRD1 ZNF566 ZNF700 WASHC2C RABGGTB CREB3L1 AREL1 ATP5PO IFIT3 FBXL5 CRISPLD1 IARS1 PAXX ZC3H8 CDO1 NRSN2 SLC38A9 WNT10B GNPAT TIMM21 NME7 STAM NEFM EFCAB7 SCAF1 PLS1 CALHM2 MISP3 APP ZC3H7A PPP2CA UBXN8 NOXA1 EPS15 ZNF646 CCT4 DAAM1 MACO1 IL15 VGLL3 UPRT PPA1 GON7 ATP1B1 TAX1BP1 HNF1B CYGB RALA CEP70 ELOVL6 TBC1D32 DPY19L3 ZNF837 C6orf62 SNX7 PCNA SIT1 RTEL1 MELK SCAF8 ATP8B1 MCMBP MNS1 CMTM6 OPA1 PLPPR2 ECPAS NID2 CDC42EP5 HSPA13 NAP1L3 LEO1 SYNC ZNF304 DBF4 RSPO3 C1QL1 RBIS POT1 PSMD10 CRTC1 ANAPC4 RAB27A TBKBP1 ZNF506 TMEM176A CST1 GSAP TM4SF18 YWHAB TOMM20 FAM20B RPS6KA4 ADH5 BRSK1 MEN1 GTF2H1 ZBTB2 GPATCH1 IRAK1BP1 MTFP1 FAM169A COMMD8 CENPC ZNF217 POGLUT2 NGLY1 SLC66A3 LSM5 C8orf82 DDHD2 CAP2 OSBPL9 ATPAF1 CBX3 GCH1 WNT5A RASD1 KIRREL2 SERHL2 TELO2 ABHD3 ARMCX3 TMEM87A TGS1 CCNJ ROBO1 ZBED8 RBBP8NL RRM1 SERBP1 GSKIP NIPSNAP3A KCTD18 PRICKLE3 MINPP1 STARD4 TNC ESF1 POLA1 EEFSEC PIP5K1B SNX10 ODC1 RAB9A ANKRD13B AHCYL1 ZNF467 ALDH16A1 IQSEC2 LRBA FBRS TAF9 ZNF189 DNAJC2 EPN1 DHX15 TRMT61B NFYB ZBBX UCP2 AP3M2 TXNRD1 FNDC4 WDR26 KRIT1 PALLD APOD C16orf86 RCOR2 RPF2 BUB1B HSP90AA1 PSMA2 CWC22 PON2 UTP3 COQ3 FKBP14 KIFAP3 GPR137C GIMAP7 LAMTOR3 PEX2 CD37 LRRC37A3 USP1 THUMPD3 CEP78 SPRYD3 OAT CRNKL1 MFN1 NOL7 MRPL47 ENPP2 DAP3 TRMT11 ANKRD29 ZBTB11 BPGM DACT2 TFB2M CYP51A1 VPS54 MYOZ1 MAL2 BRD7 UBXN11 NRBF2 EXOSC10 MLXIPL INSIG2 PRRT1 FOLR1 FAM3D TTBK1 ADGRL1 ABHD14B KLK11 PRDX1 SEC23A FAM217B YWHAZ CHD9 SNX2 SPA17 MAMDC4 CSF3 VDAC3 UPF2 ACTL6A MRPL13 AMZ2 KIAA1586 TOMM70 WDR70 UBE2Q2 IL13RA1 C2orf76 TMEM17 CACHD1 CLEC3B SERPINA3 ACOT13 PDZD8 ATP13A2 NUP62CL ZNRF2 ASPDH SEC23B CRIP2 NUP107 GNAI3 RBMS1 PSMA3 FIZ1 FAM221A ITGA6 BSG CWC27 LSG1 UQCRC2 EHBP1 HMCN1 HDAC7 SERINC1 TOPBP1 SMIM15 DOCK10 CHD1 TOB2 MIS18BP1 MC1R TRIM22 PGM3 FASTKD3 UBE2T GPR153 CLPTM1 PPID MAP1LC3B EML3 RECQL TIGD7 NR1H2 COPE GPSM3 ACAD8 DHX40 TSPAN10 SUCO FIRRM KARS1 ASAP2 WAPL CCNC LPIN3 TRIB2 NAT14 TRPT1 FAR1 QRSL1 CEP135 SH3BP1 TPM1 TADA1 M6PR AK8 BCL2L1 CPM PLEKHH1 PSIP1 DIO2 KIZ SMIM20 DPP8 PABIR2 LRRC17 PRRC2A PGK1 ZWINT TMSB15A CSTF2 CFAP36 SANBR ARL5A ZNF420 TTF2 RFNG CSTF2T TMA16 IMPA1 USP33 HEATR5B BAG2 SLC18B1 SLBP NT5C2 UFL1 CNEP1R1 ZNF573 CYP17A1 RNF208 LACTB2 SCAMP4 RPS6KC1 MSL2 TPBGL IL17C ZNF329 IFI44 APPL1 STING1 CPOX NPY1R SDHAF3 NIT2 BAZ2B HSPB6 POGLUT3 POP5 BPIFA2 TTC33 MRPL3 MYL5 CADM1 RAB23 SDC2 CAV2 ZNF385A REXO2 MYO6 MAP2K4 NSRP1 CHURC1 TCEAL7 RBM6 ECI2 ZBTB22 MAP3K20 EIF3L TIMM17A SHKBP1 HS2ST1 ESRP1 SS18L1 ACTR2 CAT SSR3 UBXN4 PDIA6 PRRC2C ASB3 PPIL4 MIIP TMEM69 PRH1-TAS2R14 ZNF227 DDX1 ATP6V1F TOPORS PRR12 SEH1L C2CD5 EIF2AK4 CETN2 CRYZ ADGRB1 BRCC3 AMMECR1 RAP1GDS1 MRS2 RIT1 WIF1 GLCE XPOT RAPH1 NUP88 ACBD5 CRACR2B EIF2B1 MRPL1 CDC7 DNAJC10 SIRT2 CYP2A13 PLRG1 PALB2 RELA OSBPL1A COMMD10 TMEM222 RBPJ RAB31 ME1 DMTF1 GGH POLR3B PLAGL1 UBR3 CDC37L1 BMPR2 RUBCNL ARRDC1 NHS SLC30A5 CIPC C18orf21 NUFIP1 AIRIM GPC1 HGH1 RHOBTB1 PTPA ZNHIT3 VPS26A C17orf58 RNF169 LRRC49 ZNF14 ZNF200 GRB14 NUSAP1 MDFI SEC22A KIR2DS4 RP2 EPPK1 SLC25A36 REL FXYD5 PAK4 ZNF670 SPP1 SSR1 LIPA CYP4F12 POR H3C2 ANKRD12 TRIT1 IER3IP1 HLTF AGPAT1 METTL5 UXS1 RAD21 GLT8D1 SPATA21 C1QTNF12 TARS1 DEPDC1B PXDN VPS4B FH PTER SAMD1 PLIN4 BBS7 TAF1D SDHD MAG PRKAR1B NR4A1 TCEAL9 ZNF140 VEZT FOS E2F8 DNAJA1 GALNT1 BCLAF3 BBOF1 SUPT20H CAPN2 PAGE4 PSMD6 ZDHHC13 ARMC3 SCYL3 TBCK MRPS10 ALPP TBXA2R HMMR CLPX YTHDF2 POGLUT1 ACAP3 FREM2 CDKN2AIP PLA2G4A GABRP OLFM4 TBCE DYNC1LI2 JADE3 LNPK ACTG2 MORF4L1 EGR1 GCLC SLC25A43 RBM3 ANLN TAF11 RBM4 TCEAL8 NCAPG FKTN SUB1 TAC4 RARS1 TBC1D10A IGSF9 MED6 PBK PRPF39 PRELID3B JAK1 MRPL50 CEP57 STARD3NL C4orf46 TMCO1 SOX10 ATF1 MED4 TTC3 GPAM RBBP7 NR1D1 PODXL BTBD3 FAM114A2 THAP5 RETREG1 SPATS2 LRRC10B PNN DCPH1 CHMP4C CTHRC1 G6PC3 LYZ CAP1 GSPT2 CLIC2 DARS1 DOHH EBAG9 CCDC43 COX20 METTL25B TRAPPC13 VCAN MACROD1 COL6A2 PLEKHA1 SHISA4 COPS2 ACTR10 SGPP1 NUCB2 ZFAND1 UBE2D1 NAE1 TRIM59 SCNN1A COPB2 SHCBP1 FOCAD EPB41L2 DPP7 SKA1 NCOA4 ZNF205 XRCC3 SAMTOR YTHDC2 GAS2 NT5M NGFR MAP4K3 CERCAM C2CD4C BBX RAB1B GYG1 IQGAP1 ACYP1 MAP1S HADHB KPNB1 TRIM47 DMWD PSPH BBS4 TSPYL4 LYN POLI TXNDC16 CXorf38 LIPT1 SLC25A40 LRRC40 PPP2R5C NUDT6 BLOC1S2 CCNB1IP1 RSPH1 CLK4 PLEKHG5 ARMC5 ANKIB1 CDC23 ADAT3 NCBP1 NCAPG2 CHAC1 KATNA1 TMX1 SF3A2 CEP63 KRABD5 CUL3 CDK1 IFI16 CRACD UBLCP1 POLE2 MBD4 OSTF1 ZNF664 RCN2 DROSHA ACKR1 REEP6 CHORDC1 ASNSD1 ABCE1 PDCD10 LILRB3 REG3G MNMIP1 RTRAF TSTD2 PLIN2 ERGIC2 UBALD1 GPX8 INTS13 TM2D2 MRPL22 LTBP4 BPIFB1 SUGT1 BTN3A2 COQ10B JSRP1 RAD23B C14orf119 CCT8 KLHL8 DCTN4 CAPZA2 WSB2 CD74 SNX4 ZCCHC9 PRAF2 STAMBPL1 DOCK4 SLC12A2 HSDL2 SHARPIN CDC6 MTX2 DENR GLIS3 NIBAN2 ELP4 KLHL15 CCNB2 WDR47 ANXA1 RAB3IL1 ST3GAL5 ZFP1 MVB12A HYLS1 MTPAP RAI14 HMCN2 ARMCX5 BTG3 MMADHC PALM GEMIN2 HMG20A FBXO5 SMARCE1 TRAPPC11 IER3 SECTM1 KPNA3 MXD3 SLC30A9 DPY30 DNAI7 FASTKD2 NPIPB15 DUSP12 ETAA1 RB1CC1 ANKRD6 ATMIN LONRF2 NPAS3 FAM220A ADRA2C HAT1 DPH3 ARL1 SSB ANXA3 CCL25 GRAMD1C CDC16 TRIM6 THOC2 EFL1 GGTA1 MICU2 SPAG5 ZSCAN16 ARL8B RLF ST13 TP53 MNAT1 CAST TCF12 KCNS1 TTK SCGB3A1 NRDC SBNO2 FPGT ACSL1 COL5A2 FAM114A1 C1orf159 PSMA6 SOWAHC RCAN2 STT3A ATOSB FLVCR1 GEMIN5 HADH STXBP3 PPP2R3C INTS2 FIGNL1 PRKRA AURKA TSLIG1 MTFMT KLHL5 LEPROT KMT2E SEMA4G FBXO33 CAMSAP3 MAP1LC3A COMMD2 TSNAX DNAJB14 GGPS1 PPT1 NET1 PKD2 ZFP36 ZNF367 ZNF594 BDH2 LY6E NAP1L5 KDM3A SLC9A6 EXOSC8 IPO5 RBM45 IFT70A ERMP1 ARL6IP1 ETF1 NUDCD2 PI4K2B BBLN PLK2 CERT1 IFIH1 VWA8 ZNF462 PLS3 XAB2 CSTF1 PKD1 GPR108 RPP25L CEBPD ACTR6 SPATA2L EEF1A1 VTI1B STT3B MASTL FASTKD1 SCAPER TPRKB CHMP2B FNTA DNAJC9 ZNF121 SAMD3 P2RY14 UTP6 GRINA BAG5 TNFSF12 DDX60 CCDC85B PEX3 KIF15 BIVM LRFN5 PNPLA6 PRTFDC1 ENTPD7 NUDT5 ANP32E PSMB1 DMXL1 NTN4 NLGN2 PAPOLA COX18 PRR36 RSRC1 CLDN4 CNOT6 ABAT ADAMTS10 ATG5 FKBP8 MED16 RFC4 ABCG2 AUH UBQLN1 ADCY8 MOSPD1 CCT6B SF3B4 STK39 PCID2 SCPEP1 KBTBD6 GNG12 SPATA31G1 BCL9L ZNF711 NPEPPS FUNDC1 CSRP2 AFG2B FAM234A ABTB1 AAAS ATP10D CUL2 CORO1C HNRNPA2B1 SRSF3 BIRC7 CSRNP1 TBPL1 ATP6V0E2 DERA MINDY2 PDLIM7 NTHL1 SNX30 IGSF8 TBC1D8B USP47 SLC48A1 DCAF15 CDC42EP1 TSN CCL21 BCAM GTPBP8 MLF2 RRM2B VPS37A TXNDC9 NUF2 PJVK BIRC6 PRR5 HNRNPH3 MRPS27 SMAP1 UGP2 UBE2K ETHE1 PNPT1 INTS12 TMEM167A HACD2 DNAJA2 OXR1 CDK18 INTS7 GBP3 IGFALS ZNF273 TRPM2 SNX6 PLEKHF1 DNAJB6 SEC63 CDC27 KMT5C CORO1B ATR TIMCC SNRPB2 MPHOSPH10 NNAT FANCL GRWD1 PSD3 MYB AK3 TRIM24 ELP1 FAP PSMA5 DDX55 SERPINB1 TANK GAL3ST1 AGGF1 NMT2 SRR METTL18 KLK1 DEDD2 CNOT7 SELENON CLTC WDR24 ZNF628 ATG4C BORA ZNF32 ZMAT5 MRPS28 AVP BTAF1 SMARCA1 GRAMD2B AGA ACBD3 PRDX3 PPP1R2 DEK CA2 UBE2J1 ADGRL4 LRR1 CCNA2 RSPRY1 KRABD4 HSPBAP1 SWAP70 ZNF45 EIF5B TAF6 MTERF3 CFAP263 COPS4 PHACTR2 PIERCE2 COG2 ETFDH INKA1 NEK7 F2R ANKMY2 MAPK12 SLC25A46 GXYLT1 GATM TSR1 RUSF1 ANK3 ZFPM1 CNTN3 SOX18 CCNG1 RASL10B ZNF823 UBA5 C1GALT1C1 IKBIP ADNP NAT1 RTN4R SLC16A3 C16orf89 WBP4 TLCD3B ITGB3BP HERPUD2 USP14 RHOT1 ATOSA DNAAF2 NRAS LXN RCBTB2 ALG3 VEZF1 ANXA7 LMF2 PRPS2 LARP7 NIPSNAP2 RPE LARGE2 RNFT1 TMEM87B HIBCH TAF5 XPNPEP1 PXK COQ8B CMPK2 TRAPPC6B SELENOF SNRNP27 MOSPD3 EPC2 NCEH1 LRRC4B WDR11 PMAIP1 SMIM14 CCDC28A GHRL IPO7 DCDC2 DHX29 TIGD2 PNP RC3H1 C1orf94 LY75 BBS2 POC1B HEXB MTIF2 TLN1 PGM2 RALGAPA1 GDI2 SEZ6 SMC2 DDX5 DUSP2 ANKRD13C PAG1 PCMT1 RNF141 ZUP1 LEFTY1 C5orf34 TOGARAM1 PLD3 HSD17B12 OTUD6B PPDPF ABRAXAS1 RIDA CLNS1A PPP3CA SPC25 VAMP7 HIGD1A TIPIN TRIM28 RFC1 WDR41 CCDC106 SYT11 GLA FBN2 LMNB1 ZNF524 CHSY1 EAF1 RIOK1 SLC67A1 TMEM135 CALM1 KLF16 DCAF13 G2E3 TRAPPC1 ARFIP2 C1QTNF7 CEP55 LYPLA1 CYP4A11 PF4 PRODH2 BCCIP NUP205 KIF21A NDUFA5 GFPT1 MIB1 DNM1 PLPP6 GMCL1 ANKRD27 PDS5A ZCCHC7 CLK1 TMTC3 ARRDC3 TGFB1 EGFL7 ZNF57 WASHC3 CENPB SPOP GMNN DPF1 LZIC WDR44 MSMO1 TMEM59L TP53TG5 UBE2E1 LRRC1 TM7SF2 USP8 C8orf48 VPS29 RCE1 ZNF521 TAF7 GALNT3 PI16 DKKL1 STX12 SH3GL1 SLC38A2 SDCBP NDC80 SMAD1 PNPLA2 OBI1 PPIL1 CFD NOP58 GMFB WIPI1 HIP1R ERF RNF111 FSAF1 PRKD1 SMG1 REXO1 RGS7BP ETFA STX18 USP5 PAPSS2 PHKB CEP43 WNT8B IVNS1ABP ARHGEF3 EXOC8 DONSON ZWILCH ZFP62 GLUD1 COQ5 PSCA FBN1 ERI1 SCP2 DUOX1 CTDSP1 BCAS2 SRSF6 TSLIG3B TCP1 TFAP4 CLCN3 GPN3 CTPS1 HARS2 PKMYT1 MND1 ZSWIM9 SMNDC1 ZNF135 UBE4A H2AZ2 ECT2 SNW1 NPM2 FOSB CTXN1 PTP4A3 ADIRF HSF2 PRPF38A BBS12 PPP3R1 POLR2B TMEM144 ABCB9 RRP15 ECHDC1 RMI1 UNC119B HMGN3 MPDZ RSRP1 HEATR5A PAPSS1 HAUS1 JUND CENPS LYRM7 PEX11G DNAAF4 EBNA1BP2 SMC4 HAUS3 ABI1 ELMOD2 ADCK5 KLF10 MAP4K2 PPWD1 CEBPZ IFI44L LLPH HPCA GARIN5A TIGAR CSDE1 VWA5B2 TBC1D10B HNRNPH1 TNK1 LSM14A JUNB SLC35A1 NUDT12 SMIM29 RNF39 SEMA4B TERF1 CLIP3 WASHC2A BBC3 PSMD14 POLK VRK1 COX7B AMIGO2 RAN RACGAP1 SSC5D MTMR2 PRRX2 NEXN PEBP4 EIF3F RND3 INTS8 SLC39A10 OMA1 ADAM15 YAE1 CRTC2 PARG COL21A1 COQ2 MTIF3 MFAP1 PLEC SPART TESK1 TMEM54 C6orf120 GNPTAB RHOQ MEST MIMS2 ARB2A CCT6A HDAC10 KPNA4 FRMD6 ZNF266 MTCL1 RTN4IP1 EPB41L3 SPTLC2 GSTT4 PPP4C CLGN INO80E CCDC91 CSTF3 LIMS1 EAPP NFE2L2 KIN FBXO2 ENPEP BTG2 SLC4A1AP PLOD2 EGFL6 ADAT1 GREM2 C9orf78 LRRFIP1 ASPM CNN3 MRPL38 SLC37A2 KMO TPRA1 TMEM237 MTSS2 TCAIM COL9A2 CD320 DPM1 RPGRIP1L SLC25A13 PWWP2B ARID4A ZNF112 SEZ6L2 ACSL3 AGL TWSG1 MID1 LIMA1 TMED10 ATP5F1A FURIN DCK SRP54 LRRN1 ISYNA1 FAM174C SNRPD1 ABHD14A PPIP5K2 YDJC PTCD3 TRPV6 PTN PRMT6 DDX18 VAC14 OIP5 KIF23 ADAMTS3 EXOC2 NADK2 ZNF879 PCIF1 RFC5 PRAMEF11 DDX20 CRY1 U2SURP MECOM AMMECR1L PDHB TUNAR HNRNPA3 PPIG MROH6 FRS3 CASP7 FBXL4 ACER3 C7orf57 DNTTIP2 CDKN1B PPP3CB HTR2B GIPC1 SRPK3 TMEM168 C7orf25 GNAI1 CEP162 SCOC TGDS IFT38 USP27X RBMX UCHL3 BTBD10 INVS PNMA8A SEC62 METTL26 ZNF23 HACE1 LAMB1 PNPLA8 ALPG APLP1 GPR162 CSE1L NAA80 MAP3K4 DIS3L CTBP2 PARD6A PPCS SPRED1 B3GNT8 FBXO44 DZIP1 CENPF DMXL2 PBDC1 NDP NBN ANGEL2 TRARG1 CHMP5 RPF1 CMSS1 VASH2 DKK3 SKIC3 NUDT21 FAM13B ST6GAL2 PHAX ATPSCKMT ZBTB1 BICRA SLC16A6 DIS3 PPP1R12A BANF1 OSGIN1 ATP2C1 CPSF3 HIBADH ZC3H12C TCF15 ZNF296 GPNMB RPAP3 GPATCH4 CRLF3 SMC3 MTERF2 AK6 PCDHB16 TMEM230 NUP35 ZBTB41 ZHX1 FBXO8 RANBP9 TMEM150C CDC5L FERMT2 DNAJC16 SARAF SLC37A3 PAK1IP1 TMEM263 FHL3 CPNE7 NAA15 PIGW RBMXL1 IDUA TRIM17 TM9SF2 NOC3L TEX9 DLD PDGFC CTF1 TNFRSF1A GTF2E2 GFER MRPL42 C1QA KIAA0232 AFG3L2 ZNF195 STXBP2 UBA3 ENOPH1 OPN3 HSP90B1 CIRSR PEG3 LRFN1 RARG NDUFAF1 SRP72 DLGAP5 KIF20A CD109 ARL14EP NDUFAF4 MIS12 MTO1 ARHGAP12 TLCD1 PRMT3 SCFD1 MUC5AC PDIA3 KBTBD7 SOX15 BRIX1 MLLT3 PSMD7 COPS3 SLC38A6 HMGB2 EML1 EXTL2 USP46 EXOC1 GPX3 SET MEPCE SLC16A14 RAVER1 ZNF165 KYAT3 DACT1 HK2 FAM110D METAP2 EIF2S3 RHOB MLF1 ABCA2 GHR ANKRA2 ZBTB6 BZW2 MEIS2 C2orf69 CARD16 MTCH2 ELN THAP10 SRSF10 HDGFL3 CENPW ORC3 DLL4 THAP1 OARD1 TNNI3 SNPH OSR1 PRB1 SERAC1 ZNF143 YES1 MAP4K4 GALNT12 CUTC AP2A1 FYTTD1 PHTF1 YIPF5 LAD1 MIS18A RSRC2 DIPK1A VBP1 SLC39A4 NOL8 MRPS31 NIPA2 FCGBP MMP12 PKN1 EIF3J ZNF639 HSD17B4 SUCLA2 PPP1CC CHID1 TIGD1 POLD1 PRIM1 SLC27A1 SFRP5 SLC19A2 ILF2 DENND4C GLT8D2 GLIPR1 HACD3 LIAS YME1L1 DDX21 MRPL15 NARS1 HSBP1 CEP76 ATAD1 ITPKC RAD51AP1 CCAR1 SYNCRIP LIMCH1 CCDC59 RBM25 RHOD MORC4 TAF9B GEN1 CPTP PIK3CA SYDE2 LIN7C CFL1 LRP11 GNLY THOC7 CACTIN RAB22A ZNF580 SLU7 B3GALNT1 CTR9 RBM12 MIER2 CTSW BORCS7 IRF2BP1 GCA HPS5 RNF14 SCARF2 PLTP PDHX NECAB3 RPRD1A KCNG1 SLC2A10 CSHL1 UFSP2 GNL2 HIKESHI TAF1A H2AZ1 PIP5K1C PHYH CUL1 PLPBP LCN1 DCAF16 CD58 LAMA1 SNRK METTL9 IMPACT EIF5 SLC27A6 MMP7 CEBPG SLC2A8 SMIM24 NETO2 LARS1 TBCCD1 ACADM UBXN7 OTUB1 ARFGAP3 PCYOX1 BTN3A3 GPBP1 CCNYL1 DUSP1 DTL UBE2D3 RAP2C ETNPPL MYO1B GJB6 CFI SCT ITFG1 TFF3 CCT2 EID1 TNFSF10 FANCI SNX14 SMARCA5 RDH11 ARPC2 TMEM200A CPE CIDEB TBC1D31 CASP3 NMI USP10 WDR12 DSG2 MARCHF7 TSPAN13 FAM43A ZBTB35 YWHAG RNF11 VPS35 CA4 RNF138 TTC27 BAZ1A TACR2 TRAPPC2 MAD2L1 PRRG2 ZNF440 ZKSCAN1 CLDN3 PPIC PRC1 EFHD1 CRISP3 ARMCX1 EEF1AKMT2 ALG5 TMEM214 ERMAP ABCB7 NANP ARMC1 USF2 NUCB1 TRAF5 PLA2G7 CASP6 NAPG FAHD1 CCNA1 CDK7 ADAMTSL4 KATNBL1 HDHD2 GPIHBP1 ZNF880 UTP20 TSKU EZH2 BCL3 RRN3 TRPM5 MAPK8IP3 PFKFB3 AASDHPPT TNFAIP2 MSH6 RBBP8 TSC22D4 TIMM8A AGR3 NRM SLC10A3 UFC1 LILRA4 SLC4A2 LGALSL ATAD2 CYP2S1 GOLGA5 PRPF18 HSD11B2 FNBP1L TIGD5 NALF2 GOLM1 TLE2 NSF CTSZ TG MITD1 PET117 DPY19L1 LRRC75B CSNK1A1 SEPTIN11 ZDHHC24 SPRED3 DSN1 VLDLR SHPRH C3orf38 NME5 PCLAF TOP2B CYYR1 ZCRB1 CENPE ARL6IP5 ZYX MTR PLEKHG1 EMILIN3 KIFBP CHCHD3 PPP1R15A LDHB SUDS3 KIF4A PROM1 CCNH GLI4 EIF2S1 AGPS ELF1 JUP YEATS4 RANBP6 SMYD3 CHST12 DNM1L CDKN3 LRPPRC MUC8 RASSF2 MAGT1 EIF3M GPAA1 NFU1 TDP2 UBR7 MBD3 DRAM2 SLC68A1 SEC24B ALDH3B1 ICE1 SERINC2 GYS1 SELENOI TOP2A IFTAP CEP19 CBLC EBI3 TSLIG3A CDH13 MCM6 SQOR AKIRIN1 PRKAR2B RSL24D1 TJP2 SP140L ZNF596 UGT8 TDRD3 MOB1B ELOC LAMP2 PPP1R15B LTA4H SNAPC2 TMEM126A KGD4 TEFM MAP3K11 RILP EPS8 BTBD1 PRKCSH OSBPL11 ATP5PB RAB28 OGFR ZNF213 NUDT15 ASF1A STRN4 PPT2 ARL15 HACL2 TPTEP2-CSNK1E EHHADH UBE2V2 DYNC1LI1 ATL1 MTFR2 SOD3 SLFN11 TRIP4 CHML CDCA7L ZNF564 RAMP2 ARHGDIA MAMDC2 RAB8B IRX3 GPM6B PIGM IK PKM ELK1 VPS51 FAIM RIN1 SHROOM1 ABCB10 IARS2 HDHD3 EPHX1 CCDC47 TMEM14B GALNT7 CDK16 ARL4D SPSB1 ACBD4 IBTK PCMTD2 SATB2 ACOX1 FAM3A HNRNPC HAUS6 TNNT2 TMEM117 ZNF75A RHOG ZG16B GHDC SGCE EDNRB METTL4 NRIP1 NPPA MRPS9 CFAP95 EMP3 TUBE1 SKIC8 FBXO11 CHAC2 LRRC25 CAPSL LTF EFEMP1 CCL27 ORC4 MRPS21 HSPA4 ZNF766 TMF1 MRFAP1L1 SACS ZNF600 RAD50 MMUT ALDH1A1 CITED4 QPCT UBP1 ANK2 HMGCR CTTNBP2NL UTP11 GUCA2A SUZ12 IQGAP2 CEP192 SYNJ2BP ANAPC2 KIF11 DYNC2LI1 MXRA8 FERRY3 TUSC3 RTCA QTRT2 MTERF1 CAPN7 TGFBI HSPH1 SLC46A3 FGF19 KIF14 PPP1R1B SERTAD2 GRSF1 HERC6 PRSS12 SACM1L ZNF260 ANO4 RINT1 PRB3 CIC ZDHHC23 ZNF22 ZNF358 MAPKAPK5 COPS5 SSBP4 TRNT1 CIBAR1 PCSK5 RMDN1 WARS2 CCDC92B EI24 CCDC146 ZNF232 CETN3 INTU MTDH KCTD3 PYROXD1 NALF1 RRAS2 SYTL4 VPS45 GINM1 UTP18 UNC93B1 IL34 NPW EIF2A KPNA1 CHEK1 PYGO2 SEC31A VAMP2 PAXIP1 IFIT1 CRIM1 EFNA3 RIN2 TYW2 PIGK CLCC1 HSPG2 CCNB1 RECK XPO1 TTC8 GBP1 NEK4 MRPL30 GNL3 TMEM88 GPR146 TSPAN6 PPA2 PLCB4 LRIF1 COIL ZNF280D PSD ATP1B3 RLIG1 NUDT9 SH2B2 PSMA4 CMTR2 MYH10 PRSS8 RWDD3 MRPL19 KPNA2 PRR19 EED SLC16A4 ATP2B1 SRBD1 KLHL2 CPSF2 NR2C2 GTF2B NDUFAF7 GSDME MT1M TRMT6 SAXO6 PICALM LHFPL6 AMHR2 BTBD2 SUCLG2 ZNF253 ORMDL1 FAM110C FOSL1 EXOC5 GNPDA2 DCBLD1 SRSF7 CYP11B2 DRC9 KRT13 COL6A1 LYSET IL2RG SEPHS2 MYL10 TTC14 ZNF25 APOLD1 EPHB6 PXYLP1 SLC44A3 C17orf75 AKR1C3 BNIP2 RRM2 ARHGAP18 ARRDC4 FAM8A1 KDSR UGDH AP5M1 PCDH1 TDRD7 TFEB C19orf33 SPTAN1 BUB3 ZNF558 SYT1 RPA1 ATP23 THUMPD1 ASIC4 ZNF574 RNF180 PLA2G4F PTP4A2 NT5C3A CENPU SAMHD1 NLK MIEF2 ATG9A INAFM1 RNF20 JKAMP CMAS EIF2AK3 GLMN SSBP1 ZBTB7B AIFM1 PER1 PGF ETV2 MFSD1 PTMS MAN2A1 TAB2 TRMT10C TMEM170B ZNF468 EDNRA LYRM1 CNOT2 ARHGEF1 MGME1 SPATA7 TMEM123 SLC39A6 LRRC61 ALDH9A1 PTGDS RBM34 MAZ RAB11FIP2 ORC6 ARLN

Column: mmc2.xlsx-DvC_ESEsamples-gene_symbol
Genes (479): MYRIP VEZT ASPDH PTMS NIPSNAP3A PHAX IRAK1BP1 PCDHB16 PRTFDC1 TAF7L BBS12 ZNF277 MUC8 ORC6 NTN4 SMIM31 NALF1 BRSK1 TBC1D32 NAT1 ZDHHC13 EOGT RGS10 NEK4 UBXN8 SLFN11 CCL4 ZBTB6 CUL2 CIPC SCAPER ZNF596 RAD51AP1 TMEM214 DBR1 KRAS CENPW ZNF823 TTF2 MACO1 TCEAL7 ANLN FKBP8 RRN3 LRRC25 CYP4F12 HNRNPCL1 SKA1 ZNF573 SPATA7 ANKRD6 BBS7 PRAMEF11 GINM1 PARG BTBD2 PRPF39 HOATZ CADM1 GRB14 INSIG2 CAP2 FBXL4 MIS12 PPIL4 DIRAS2 SWAP70 EXOC3L2 PET117 TBCA RECQL ZYX CFAP263 ARMC3 TMEM150C RAB3IL1 DDX52 CFAP126 MORN5 ARMCX1 FOSB SCNN1G GLUD1 NCEH1 AKR1C3 CAPSL CNN3 LRRC34 CFAP95 MTPAP NAP1L3 GHRL GET1 HACD1 CTSZ SCAF1 EGFL6 VAMP2 CETN3 TMEM69 AP2A1 EFEMP1 ZFP36 EBNA1BP2 TRAPPC13 MTFMT SPTAN1 PRKAR2B SLC38A6 MGP FAM216B SNX16 LMNB1 STXBP2 PNMA8A RWDD3 DNAAF4 MMRN1 LSM5 MASTL KCTD18 NAP1L5 C1D OSTF1 LRIF1 ZNF580 FAHD1 TEX9 C3orf38 IER2 ING2 ADAM12 JKAMP SGCE F2R CENPQ AMFR ELN ATL1 CRY1 TBC1D31 SPAG1 CST2 PRKD1 BTN3A3 MRPL13 FAM162B EPB41L3 PRH1-TAS2R14 C11orf97 RTN1 CAV2 TRIM59 PHYH RBIS BBS2 EMILIN3 METTL9 CCDC91 KRABD5 YIPF5 PPP3R1 ZNF624 SUSD5 PIBF1 CAPZA2 APPL1 DEPDC1B BANF1 SH2B2 MOGAT1 ERICH5 WDR76 CPA3 LILRA4 RUNDC3B GIMAP2 ATAD2 APOBEC3B ASB3 SDAD1 JUNB ERMAP OLFM4 DNAI3 KIR2DS4 NCAPG2 SPA17 HAUS1 DRC8 ADAMTS3 HMGB2 ATP8B1 MTRES1 KBTBD6 ADGRB3 NUCB2 PLA2G4F RSPH1 TMEM200A ZNF468 KIF4A PLOD2 CDO1 NUF2 RRM2B DYNLRB2 ABRAXAS1 CEP76 IFT70A RFWD3 INCENP PALB2 EID2B NUDCD2 SLC26A4 EHHADH CAAP1 TIGAR TMEM170B ZNF281 HK2 GOLGA7B TBPL1 C2orf76 FLNA IL33 HSDL2 ALYREF TBCCD1 TEFM DARS1 CTSW DNAJC9 GSTT4 SLC25A32 LACTB2 COL6A1 SGO2 TOPORS MED4 POGLUT2 AGL RBBP5 CDCA7L CMTR2 SSX3 PNPLA2 DCDC2 ZNF776 KIF14 C17orf75 PLA1A NQO2 SHCBP1 CMPK2 TWIST1 KMT5C DBF4 UBE2D1 PSPH PIGK ADGRL4 GIPC1 SLC38A9 EEF1AKMT2 LLPH FNBP1L PCSK5 SLU7 SLC27A6 SMNDC1 C8orf76 NUP62CL FLVCR1 PRB3 C1orf94 TRAPPC1 GHR SLC12A2 BLOC1S2 PAXIP1 RRAS2 GGH SNTN TAF1L LRRC3B KCNS1 EML1 IL34 SACS ESF1 MIS18A LRP11 AGR3 COIL EIF3F C8orf48 ALMS1 GINS1 TTC33 TOB2 NUDT7 CST1 LILRB3 TLCD3B EXOC8 AGPS CASP3 RAB42 TIGIT SPAG5 ZBBX IL15 GUCA2A RGS7BP QNG1 DNAAF2 OSBPL1A SLC39A7 CENPL CCNB1 WDR47 ACADSB ZNF506 SIRPB1 MRPL19 GRAMD1C GCH1 TMEM17 USP46 CTHRC1 GMCL1 BIVM POGLUT1 EFHB PRPSAP2 BTG2 FAIM AGR2 HIBCH DPH3 MAD2L1 SLC25A43 WNT10B ABCE1 JSRP1 AURKA YEATS4 SLC19A2 IRX4 GTF2H3 BPGM DPY19L1 METTL4 PPP1R14A ATP10D CD74 PPP1R1B TAF1A HSPB6 SUMO1 FOS CLDN12 SFR1 ZNRF2 PLPPR4 EPHX1 EAF1 UMAD1 FBXO5 YTHDF2 CFL1 MINDY2 RHOB IL13RA1 CGA ATPAF1 CREB3L1 SORBS3 RRP15 SMC3 AGBL2 GNAI1 CDKN2AIP CCDC43 GSPT2 TMA16 B3GALNT1 TRMT6 SSC4D NR4A1 DLST AMMECR1 IKBIP NETO2 ORM2 PLS1 JADE3 TMEM38B CDC6 DNAI7 GPAM NDUFA5 DNAJB6 GSKIP MLF1 DCK ALG14 MNS1 ZBTB7B ZC3H12C C19orf84 CRISPLD1 NUP35 COX7B C7orf57 CYP11B2 PKM UXS1 NMT2 PRKCSH CHCHD3 EFCAB7 KDSR CFAP52 HIGD1A IFNL2 NRBF2 PTGR2 CHMP2B SPATA31G1 SERAC1 ARL14EP FAM81B ME1 RIT1 CLGN TADA1 ADAT1 PRMT3 FAM241A DCPH1 CENPK RP2 EI24 BORCS7 SEZ6 SF3B4 CHMP4C CENPH CFAP20 H4C3 NLGN1 IL2RG ILF2 CST4 NDC80 USP5 WASF1 TEX48 ACTR6 CTNNB1 EGR1 ERGIC1 RP9 KPNA2 APOD RHOQ THAP10 PSMA5 DNAI4 KBTBD7 RUBCNL SMIM24 MTHFD2 CPE CTSV CMSS1

Column: mmc2.xlsx-DvC_MSEsamples-gene_symbol
Genes (1330): RESF1 SKIC3 DOCK4 RP9 CAST MTPAP UTP20 ZNF217 EXOC3L2 ZYX RP2 DARS1 RPS6KC1 LYSET CCAR1 KRT86 FAM217B NMT2 PIBF1 LRPPRC OFD1 MPPED2 RHOQ ELL2 IL2RG BPIFB1 DLL4 EFCAB7 ANXA7 ZNF506 ZBTB41 RAB11FIP2 LIMCH1 LRIF1 NPM2 TRNP1 EGR1 HEY1 PRB3 INVS MITD1 ARFGAP3 TRAPPC1 ZFP36 GOLGA5 RAP2C USP5 SRP54 PALB2 STRN4 HEATR5B ABHD5 CBR4 GCLM MDFI GNAI1 SERINC2 ADAMTS5 KRABD4 SAT1 DNAJB14 MSMO1 ANK3 CLN5 CDS1 GMCL1 ANKMY2 STXBP2 MC1R MUC5AC TRAPPC13 CERCAM BBS7 IFNL2 MMP26 C2CD5 CKMT2 ARMCX1 EXOC1 QRSL1 THUMPD1 WDSUB1 CAAP1 SNAPC2 APOO EPC2 DYNLRB2 TDP2 SERAC1 DDHD2 RIT1 MMUT PRKCSH PRKCI TAOK3 EIF3E ZSCAN16 GJB6 SEC24B LRRC32 FASTKD3 ABCA5 PRPF39 SYNJ2BP SCAPER RTEL1 POC1B MCUR1 GPX3 ZBTB11 BCAS2 MAP2K6 ELP3 OARD1 KDSR ACOT13 DENND4C PSPH FLNA RBIS PARG MTRES1 SMC3 BAG5 APPL1 C6orf120 RBM4 PNPLA2 TRAPPC6B SLC38A1 UPF2 IDH1 TEFM LGR5 DDX60 PEX7 MRPL3 ESF1 RRAGD LONRF1 M6PR PDCD10 CHURC1 LIN7C CPTP ECI2 TMEM59L PRF1 NFIB PPWD1 NBEA CFAP70 MPHOSPH10 ERBIN FREM2 GHR CCN1 CUL2 CBLB AGGF1 WASHC2C LBP GPBP1 AASS GBGT1 EIF3F VPS36 PVRIG PEX2 CRABP2 CHMP5 ATP10D PLA2G7 PSCA CRYBG1 CNOT7 CTBS MRPL13 NIPSNAP3A TRAPPC11 CTSZ CIPC MFN1 PLPBP ZNF358 DNAAF2 CCDC92B TBC1D32 UCHL3 HNRNPCL1 DISP1 FAHD1 ZNF385A DLG5 PRKX PLEKHB2 RABGAP1 CIDEB ARRDC3 BCLAF3 CEP76 UGT8 GOLGA7B IFI16 RCE1 PLRG1 KIF3B EIF3J PEX3 ASNSD1 NPFFR1 DYNC2LI1 GLUD1 MTIF3 TMED6 YIPF5 KLHL2 PLVAP WNT8B UBR3 MEF2A DMWD UBXN11 CLCN3 ITGB7 PRKAG2 TNK1 LAD1 NSRP1 FOSL1 BCAT1 ADK CAPZA2 DCPH1 CCL21 CAPSL RLF JAG1 ZNF189 SGMS1 POGLUT1 QNG1 AKR1C3 ATP1B1 PLOD2 SCN1B CTNNB1 FAM110C ZFPM1 ZNF605 CDA THAP5 ERRFI1 ADCK5 PET117 SUDS3 STXBP6 FAM228B FANCL COL21A1 C1D IFRD1 ENOPH1 ENPP2 RB1CC1 RANBP6 ACYP1 NOP58 KBTBD7 THAP1 PLCB4 CFAP36 CWC22 ECPAS BBS2 MFSD1 SUMO1 TPBGL RIN2 ZNF329 PIGB ZNF14 FLVCR1 NTN4 INKA1 LEO1 SNX7 PPT2 CEP57 ALDH9A1 GNPTAB POP5 RCBTB2 MASTL SPATA31G1 TMEM167A NRBF2 HMCN1 MTR GAL3ST1 GIMAP7 PAPOLA FSAF1 PNPLA8 RNF150 SOX9 CERT1 CWH43 CHORDC1 HACE1 SYNC CNN1 PCSK5 ZNF281 SYDE1 CPNE7 MAP4K3 WFDC1 OSM PPP3CA HAUS1 LACTB2 CD7 RSRP1 CASP6 BTBD3 DHX29 MEGF10 FAM13B NEMF SLC4A1AP SLC35A5 TNFSF12 AGR3 CCPG1 SUCLA2 CEP192 HMOX1 RBM34 SHROOM3 HSPB6 OSBPL1A UBE4A ZDHHC23 CNTN3 TMEM119 CRACD SOCS3 ZUP1 DZIP1 TUBE1 YARS2 CCDC43 TMEM178A MUC8 EFR3A OMA1 COMMD10 GON7 JSRP1 LRRC61 GBP3 CLCC1 RPS6KA4 CMAS YWHAB USP8 ATMIN RAVER1 CYB5A PRAF2 GSPT2 TAF1A GIMAP2 BANF1 LTK GSAP NAP1L5 DMXL1 SH3BP1 CYP51A1 ALG14 B3GNT8 CSDE1 GRAMD1C WDR47 RBBP5 MRFAP1L1 GLRX RNF13 SPINK1 MBIP TTBK1 ZNF600 FAM13C MSH2 SERTAD2 BLOC1S2 KIR3DL2 CTF1 TTYH3 DAAM1 CWC27 ADCY8 ZNF57 SAXO6 GNL2 BIVM AVP HMGB2 ANKRD13B ZNF750 SUPT20H LAMB1 HSDL2 CFAP263 UFL1 ANXA3 SLC15A2 PCDH20 SLU7 GALNT1 ETFA CLCN1 TGFB1 FAM220A MOB1B TIGAR HABP2 EAF1 NUDT12 PSD3 MAN2A1 ZNF260 PPP1R3C ZKSCAN1 HMGN3 ZNF823 MBOAT1 CENPS ATP6V1H SCFD1 PIGK NUP62CL ASPDH HMX1 ZFP1 RHOB EBI3 PAM BAZ1A JADE1 COPS4 AKAP9 PLEKHF2 PCYOX1 CSF1R HPGD CFAP95 IL17C UBXN4 FAIM CLGN RELB ROBO1 UBLCP1 PLEKHG5 GADD45B THEM4 MUC3A THSD7A KMT2E TOGARAM1 TMEM135 CEBPZ SGCE ADAT1 PYGL PITX3 LIMA1 FAM8A1 LIAS ARRDC4 IFIH1 ZNF227 SPRED3 BBIP1 KLHL15 SDAD1 ARL6IP5 CCDC59 SLC35A1 SS18L1 GLT8D1 OSBPL9 PTPA LYPD3 NFU1 GTF2H3 BPGM PHYH AFG2B SELENOF RMDN1 DNM1L LIMD2 OTUD6B ZNF479 LAMTOR3 NFKBID HDAC7 COL6A2 SNX14 TCEAL8 TMEM268 PPP1R15A RNF39 MTO1 PAK4 UCN3 MINDY2 JUND MRPL19 TSPAN13 LAMP2 HPS5 PNPLA6 MIS18A SLC30A5 BNIP2 MRGPRF SEPTIN11 FBXO8 NUP35 ING2 SYTL4 CRISP3 CCDC146 SH2D2A OXR1 UBE2Q2 JOSD2 RANBP17 KIFAP3 CDO1 RUNDC3B CTNNA2 DCAF13 FAM13A SLC7A5 FBXO33 ZNF468 CRNKL1 OLFM4 NLGN4X ZNF140 SLC4A2 TXNDC9 MACO1 PEG3 HIBADH WNT10B PPM1B CMTR2 FASTKD1 COPS5 STING1 YME1L1 KIRREL2 KMT5C WDR11 TMEM17 SNX9 SRP72 BBS4 EXOC8 DPY19L1 SLC22A12 ANGEL2 TMEM263 INTU TMIGD2 FBXO21 IL34 KCTD3 STEAP4 LLPH ZNF587 F3 C17orf75 AK4 DKKL1 BNIP3L GORAB TMEM88 TEX48 SCAF8 ALDH8A1 BRCC3 ZNF25 ZNF552 HK2 FMR1 SMARCA5 TMA16 HECTD3 ALKAL2 PHAX THOC2 AMY2B ZNF112 TP53I11 FKBP8 MATN2 C20orf141 CD37 TAGLN RINT1 PSMA5 MICU3 TOB1 CLK4 ABCE1 ZNF320 CXorf38 PIGA S1PR4 FRMD4B ASH1L EP300 HADHB RSPH1 MORC4 KLK11 ADGRG2 TMEM123 KLHL5 PTCD3 BCL3 KLHL8 PRPS2 SORBS3 RAB9A PPP1R2 TRMT10C ERMP1 IVNS1ABP ZNF766 RGMA PPP2R5C SCARF2 PNISR KCTD18 DMTN RRN3 SLC38A6 MTERF3 ARL8B ARMCX3 HAMP DMTF1 RARG SLC35B3 DRC9 ALMS1 GCH1 U2SURP CCDC28A WASHC3 ACKR1 TMEM154 KDM3A ZNF45 B3GALNT1 SCPEP1 ARMCX5 ADAMTS10 ZNF573 PI16 WSB2 CETN3 MYL10 SNX30 PRR19 SEZ6 UBXN8 DHRS3 ABAT NLK ERMAP ZNF440 CA2 SPART SCIN ADGRL4 FRYL MRPL15 CDC23 SPOCD1 FHL3 IRAK1BP1 EOGT SERPINA3 PSMA6 MTSS2 LILRB3 MYOG PRPF18 BTBD2 BRSK1 IL36A HERPUD2 SF3A2 F2R LRP11 TSLIG1 FAM167B LSP1 IRF2BP1 TMEM126A PRRX2 DBF4 CYP1B1 FXYD5 ARC ABCB10 PWWP3B ERLIN2 ZCRB1 SERINC1 EPS15 SQOR DNAJA2 TLE2 TXNDC16 JKAMP EHHADH SLC66A3 BICRAL KPNA3 GIPC1 HMGCR HAUS3 AKIRIN1 ZNF628 BBS10 EBAG9 DPM1 HOATZ EPHX1 RTCA PKN2 FOSB SHKBP1 DNAJC9 NUF2 PRMT6 FURIN DPH3 PPID QTRT2 NDP EZH2 CHCHD3 HIBCH PLEKHG1 TRIM28 SAV1 WIF1 SPPL2A ASAP2 P4HA1 GALNT7 C1QA RPAP3 CTSW PARM1 RHOT1 HIC1 HLTF TFF3 MLLT3 LIF ABRAXAS1 TIGD2 PPIP5K2 STAT1 USP53 SOX18 PTER ACADM B4GALT4 SMARCD1 ASB3 CSDC2 ICE1 RGS7BP RAB27A RAB3IL1 USP46 CIRSR LY75 GTF2B ITFG1 ZNF23 PLTP ZNF880 CREG1 GGPS1 MED4 EIF2AK3 TAX1BP1 BPTF ACAP1 WDR41 IL13RA1 ERGIC2 TLR3 SNX2 PLIN2 EML1 CASP8AP2 NFIA SCNN1G LRRC25 VLDLR MYRIP TFPI2 VPS37A SCYL3 STXBP3 ITGA3 SOAT1 EML3 ETAA1 CCDC91 AK3 TTF2 PTN RHOBTB3 PDE4DIP NUP153 METTL4 ELN BAZ2B TLCD3B COQ5 ATL1 ANAPC16 ELF1 UXS1 GNA15 ATP2C1 GULP1 KRT23 RECQL BORCS7 PKM FOLH1 EPN1 CMPK2 KIR2DS4 FRRS1 RHOD HGD UBE2D3 NAT1 MIB1 FNBP1L RNFT1 IHH NUDT15 CCL4 GLI1 ENPP3 CENPC MYBL2 STK39 ZNF580 PRMT3 MISP SLC44A3 HIGD1A BTN3A2 SNTN CYGB ZNRF2 TP53 SMIM20 PJVK SLC19A2 TPD52L1 SMG1 IER3 KBTBD6 YTHDF2 UMAD1 C1GALT1C1 ZC3H12C CCDC9 FBXL3 SLC2A10 TRIM2 PPP4R2 BTAF1 ARHGAP12 CBX3 TASOR CDC42EP1 PRR12 IMPACT ZNF469 ELOVL7 FOS ZMAT1 CCNG2 PCMTD2 ASIC4 GET1 HOOK1 ZNF304 ETFRF1 AASDHPPT DNAI7 TEX9 GPR162 ITGA5 C3orf38 MICU2 SACM1L MFSD6 CAT GUCA2A DPY19L3 PPIL4 RALA PTPN13 FJX1 MSL2 CYP2J2 TBPL1 BBC3 GPBAR1 MECOM CHUK KRIT1 ZNF277 TRARG1 ZFAND1 HNF1B AMIGO2 PIERCE2 CCNYL1 FUNDC1 TMEM87B RIN1 CRISPLD1 FGF7 AP2A1 OGN ALG13 ARHGAP18 DNAAF4 PRTFDC1 NIPSNAP2 SULT1C2 IGFALS SH2B2 LRBA MAZ GAST ZNF462 TAF1D SLCO4A1 ZNF200 ST3GAL4 RMI1 CDKN1B PGM2 C11orf97 SCAF1 SSC5D AGBL2 BIRC3 TUNAR MIGA1 DIRAS2 SLC25A13 ENPP5 CFL1 FAM177A1 C2orf76 PPP1R15B CETN2 POLK AUH MUC16 ANKRD13C SPTAN1 HEATR5A SANBR SEC24D ST3GAL6 MAMDC2 SHISA4 GPSM3 NFIL3 NCEH1 MRPS28 MAL2 TBCK PPP3R1 CYP17A1 SAMTOR POGLUT3 UPK1B TRIP4 SLC35A3 DMXL2 EFHB NPPA LYPLA1 AREL1 IL15 NME5 NR1D1 TRMT6 OXCT1 SPAG1 PLAGL1 DCAF15 RAB23 ACSL3 SLC25A43 MLXIPL MSC COIL ZNF280D SOD3 BGN NALF1 TSNAX UFSP2 TMF1 GCA PDLIM7 NR4A1 BBS12 MAGT1 NDUFA5 PHACTR2 PRH1-TAS2R14 ATP5PB FIZ1 VPS35 TTC14 VPS4B SYBU SLC22A3 SWAP70 PDZD8 PAEP TMCC3 TTC33 ZNF598 ATP8B1 GOLGA8A TMTC3 SHPRH VPS54 IFNGR1 DBT WIPI1 EIF2AK4 TBCCD1 RDH11 PIP5K1B UNC93B1 LRRC40 ANKRD6 SLC12A2 WBP4 CAV2 TRAPPC2 MAP4K5 FAM110D PHKB NAP1L3 TMEM69 IQCC CYP11B2 PDZD7 SUCO RETREG1 JUNB XK TACR2 RRP15 SLC25A46 AGL USP47 RAPH1 PAXIP1 KIF21A ENTPD3 DDX60L BDKRB1 NUDCD2 RNF141 MYL9 RALGAPA1 CRY1 SSC4D GPX8 COL6A1 SMIM14 ETFDH PPM1H SACS RPE FCGBP FERMT2 APOD CHMP4C IL33 SF3B4 PLA2G4A RAB1B TOPORS CYP2A13 NRSN2 FAM81B KAT2B PIGF SPTSSA OBI1 EED MNS1 NCK1 GBP1 WDR44 MUC5B SBNO2 USP16 SPP1 KCNS1 ZBTB7B ZBBX CADM1 NEK7 IQGAP2 GMNN PLPPR4 BCAM NPHP3 TFAP4 ESRP1 ARID4A PBDC1 COXFA4L3 EEF1AKMT2 ZC3H7A CDC14B CHD1 INPP4B MTIF2 SMAD1 NUCB2 SLC38A9 PLPP6 MPZL2 CD58 SLC46A2 YEATS4 NEK4 FOLR2 KIN KRABD5 FBXO27 RAD54B GKAP1 DRAM2 LRRC1 CD33 DBR1 PPP2R3C ANKRA2 CD74 STRBP AMMECR1L MIER2 FAM221A TNFRSF12A ATAD2 PLA2G12A TBC1D8B CD36 MCC NPTN MIS12 CYP4F12 DUSP1 DCDC2 FBXO11 TNF RELT ZNF121 TMEM214 ABCC3 PLEC ANKRD12 ZBTB6 TMEM14B ACSL1 FRMD6 IFIT3 ZNF776 CRISP2 RRP9 FZD6 DKK1 IL11 KCNMB1 PLEKHA1 LNPK RRM2B ARL6 HAT1 ATOSA PRXL2A KIAA0232 IFI44L CSRP2 EAPP TFB2M ENPEP SLC25A32 OSTF1 CEP70 SMURF2 PDHX CYP27C1 SLC16A6 RARS1 SUCLG2 RWDD3 IRX5 NRM ZNF596 COQ8B HSPG2 TRPM5 INTS2 UAP1 RBM25 UBA3 LRRC37A3 GRK2 SPA17 ZHX1 PYROXD1 IER2 SLC16A14 DSG2 SLC16A1 DUOXA2 ARPC2 PKHD1L1 BBX FBXL4 IMPA1 METAP2 TENT5A CLK1 CENPB PTMS TOB2 BLOC1S6 ZNF83 SELENON RILP PIAS1 ITGB8 VEZT CTXN1 ATR ACSM3 MINPP1 KYAT3 C2orf69 RAB22A PRELID3B GINM1 FOXQ1 UBALD1 ZBED8 TTC8 POLI ANKRD11 IKBIP LRIG3 PLA2G2A TMEM144 NFXL1 ARVCF IBTK NSF IFT70A SLAIN1 ANAPC4 HSP90B1 ATAD1 CHMP2B MGME1 TG SIRPB1 GLIS3 GGTA1 GSKIP ST6GAL2 GPAM HTR2B MUC15 ZNF700 CIC FAM3D ALG3 ENPP4 EMP3 ACTR6
